Gene lists read by software from the paper's tables and supplementary files (Rummagene). Names were converted to human gene symbols, whatever the organism studied; row order is not kept.

Genes (6): TBXT CACNA1A RELN OCA2 BTN1A1 HP
Column: ijerph-16-00422.nxml--Dimensional
Caption: A preliminary single-dimensional statistical analysis of the data points was performed, as shown in **Table 1**  Statistics of a single dimensionRLPUABIBTBPT

Paper: PMC6388292
